Paper: PMC12841068
Source: Rummagene, which extracts columns of genes from supplementary tables. Genes are given as human symbols even where the study used another organism, and not in the table's order.

Column: ijms-27-00837.nxml-Table_1-Protein_Driver
Genes (7): DBNL FUS RBM20 SFPQ SMN1 TAF15 TARDBP
